Paper: PMC7441562
Gene lists read by software from the paper's tables and supplementary files (Rummagene). Names were converted to human gene symbols, whatever the organism studied; row order is not kept.

Column: 13073_2020_768_MOESM4_ESM.csv--geneSymbol
Caption: of 12 mouse tissues [3]; and (3) 17 clock and clock-associated genes (Additional file **4**)  Additional file 4: Table S5. Seed gene lists used for CYCLOPS ordering
Genes (181): TEF, TSPAN4, MTR, PNPLA3, DAPK1, TSC22D3, ANGPTL2, LYPD6, LYVE1, SRSF9, CLDN5, REXO2, SLC41A3, HLA-DPB1, CCDC141, SLC43A3, FKBP5, ANGPTL7, CMKLR1, ANGPTL1, WEE1, SLC27A1, CGREF1, RECK, MMP14, DBP, LRRC17, AK2, LIFR, NFATC2, VIRMA, HSPD1, LAYN, SLC6A6, CHORDC1, APLNR, BMAL1, COQ8A, YRDC, ANLN, HIVEP2, TBCB, FABP7, CORO2A, ARSI, FAM107A, PER1, BHLHE40, DNAH3, PAPSS2, ADORA1, FMO2, NR1D2, ART3, BNIP3, CDH19, SORBS3, HPGD, EXOC8, HSPH1, NRG4, NCEH1, CHP2, GLUL, NR1D1, MTHFD2, HLF, IRF4, ARPP21, RPIA, HAS2, H6PD, RHOJ, THRSP, PTPRZ1, PDXK, LRRC4C, KRT20, HSP90AA1, SLC39A7, KLF9, RASD1, THRA, CIDEC, PTPN3, SLC7A2, NAB1, USP2, CYP4B1, VTI1B, RHOBTB1, AKIRIN1, MN1, CHI3L1, ST6GALNAC5, SLC39A10, TNS2, SCN2A, CCN2, SNX24, CLOCK, EPHA4, KLF11, TRARG1, PER2, LPIN1, SERPINB12, COQ10B, ALDH3A1, CRY1, COL15A1, SMAD1, CYP2F1, LRRN4CL, SLC46A3, AHNAK2, GET1, RORC, BICC1, DNAJA1, GLI3, CYS1, FBN1, B4GALT1, IL31RA, PRC1, NOP16, STK35, PLP1, MSTN, PDIA4, COXFA4L2, NPAS2, NFIL3, CABLES1, LONRF1, TSHR, MACO1, SERPINE1, CPEB1, NEDD4L, FMO1, DIO2, P4HA1, ADAMTS4, CDKN1A, TMEM243, CDCA3, TCAP, CRTAP, SPON2, INMT, HSPA5, WSB1, PER3, PRRG3, CRY2, TSLIG3A, BHLHE41, MPDU1, C10orf71, MRPL54, HSPB1, BASP1, NUP35, S100A14, AMD1, MYLK4, PDK4, SRPX2, SLC1A5, TGFB2, MAPK12, TIMP4, CIART, CYP2B6, SELENOM, PFKFB3, CDK5RAP1, LMOD2, CIRBP

Column: 13073_2020_768_MOESM3_ESM.csv--Unnamed_0
Caption: as the highest Z-statistic (Mantel test) compared to the benchmark correlation matrix (Additional file **3**)  Additional file 3: Table S4. The benchmark correlation matrix of 298 previously ordered human epidermis samples
Genes (19): PER3, CRY1, CIART, BHLHE41, HLF, TEF, RORA, BHLHE40, RORC, NPAS2, CRY2, RORB, NR1D2, CLOCK, NFIL3, PER2, DBP, BMAL1, PER1

Column: 13073_2020_768_MOESM6_ESM.xlsx-Dermis-geneSymbol
Caption: cosinor regression, FDR < 0.05, rAMP > 0.1, rsq > 0.1, and fitmean > 1**6**  Additional file 6: Table S7. Circadian genes identified from human epidermis and dermis
Genes (57): MTHFD2, GEMIN5, DCLK1, NR1D2, APLNR, SOX4, FIBIN, BCOR, PER1, HLF, WEE1, ZBTB16, PIK3R1, IRAK3, CNR1, TSC22D3, PTGER2, KLF15, FOXO3, LIFR, NAV1, NR1D1, ST3GAL5, ZBTB8A, TEF, ALKAL2, NPAS2, DKK2, DSE, SLC43A3, CORO2B, CAMKK1, CAB39L, FOXO1, HS3ST2, CNOT8, BMAL1, ZMYND8, KLF9, MERTK, SESN1, CIART, FAM124B, DDIT4, BHLHE41, SYBU, USP53, HECW2, PER3, SMAD6, PER2, FKBP5, KLHL13, TRIO, SELE, DBP, DEPTOR

Column: 13073_2020_768_MOESM6_ESM.xlsx-Epidermis-geneSymbol
Caption: cosinor regression, FDR < 0.05, rAMP > 0.1, rsq > 0.1, and fitmean > 1**6**  Additional file 6: Table S7. Circadian genes identified from human epidermis and dermis
Genes (146): MAML2, NEK4, WLS, TMEM263, ETV5, TGFBR2, PRLR, TENT5B, ZNF462, ABCG1, C1QTNF3, PDK1, C2CD4B, ETS2, HIVEP2, CAMKK1, BHLHE41, TRAPPC13, MTHFD2, SETBP1, UEVLD, RBM12, ACOX3, TMA16, LEO1, BMAL1, E2F2, EZH1, NLRP1, LDLRAP1, LAMA5, ITGA2, ZHX2, MST1R, ELL3, ZNF703, FAM234B, FAM117A, ZNF425, CITED4, MAP1B, NUAK1, ETV3, TMCC3, CCDC85B, NAMPT, ITPRIPL2, ZNF512, DTWD1, HR, TIGAR, CRY2, SP4, RDH12, MAPK6, IL6R, PLXNA2, ASCL2, NR1D1, PER1, PELI2, DBP, MTERF2, DIPK2A, FUT8, IFRD1, STARD10, PPTC7, ZCCHC10, TDP1, MAN1C1, HLF, JDP2, PANK3, IGSF9, PRSS23, PRKCZ, GLUL, TEF, C2orf68, SRSF5, SRRT, PLEKHA3, NHS, FKBP5, CIART, LIMCH1, TSC22D3, GLRX2, SRRM2, HOOK2, IFFO2, FAT2, SNN, NAPEPLD, IL2RB, GRHL3, PER2, THRA, TTC9, SCAPER, ATP6V0A2, MFSD2A, PGAP1, TRIM5, BASP1, AGFG2, PIK3IP1, TNS4, HDAC7, ARL5B, ZFPM2, MEGF6, DIDO1, AJUBA, PPT2, KLF9, NR1D2, AUTS2, PER3, UST, XPR1, ACAT2, PLAU, FMO4, OPN3, FAM76A, ANKRA2, HDAC5, TRIM35, SLC43A1, H1-10, NPAS2, IL20RA, ZNF441, NFIL3, CIRBP, CRY1, IL17RD, WEE1, BTG1, ARHGEF10, PAQR3, PIK3C2G, SDR42E1, DCAKD
